Paper: PMC10879698 (part 1 of 2)
Gene lists read by software from the paper's tables and supplementary files (Rummagene). Names were converted to human gene symbols, whatever the organism studied; row order is not kept.

Column: mmc1.pdf-0-AMR
Genes (17): ALB ANK1 BBC3 CDKN1A CFAP92 DNAI3 EDA2R FGA GDF15 MDM2 MUC19 NTN1 SPATA18 SULF2 TNFRSF10A TNFRSF10C TRIM22

Column: mmc1.pdf-0-ACLA
Genes (26): C8orf33 CABP4 CALB1 CFAP69 CRYBA2 DOK2 EGFL7 EGR3 FAM76B LEAP2 LEFTY1 LETM2 MAFB MYOC NTRK2 OR10A6 PAX3 PCDHA1 PCDHGA1 PEG10 PODNL1 PRDM1 RABL2A RTP2 SLC13A5 SLC7A3

Column: mmc1.pdf-0-Unnamed_2
Genes (29): AXIN2 BAIAP2 C7orf57 CACNA1E CENPL EDN1 EZH2 GAS2L3 GNRH1 GRIN2D HES2 HES7 HMGN2 IL17RB KLF4 MAFF MDGA1 MYBL1 NUCLEOLIN RAX RECQL5 RSKR SHISA3 SLC16A10 SLC35A2 SPEM2 UBE3B ULBP2 ZNF446

Column: mmc1.pdf-0-Unnamed_3
Genes (27): ADAMTS20 AMER2 ARRDC4 CBR3 FBXL14 FOSB GALR3 IRS4 KCTD15 MOSPD3 ODC1 PIF1 PJVK POU4F1 RAPSN S100P SCN3B SCN4B SERPINE2 SESN2 SHOX2 SOX11 SPTY2D1 STX11 TTC21A TTC32 VSIG10L

Column: mmc1.pdf-0-Unnamed_4
Genes (46): ABHD12 BBIP1 CATSPER4 CD55 CFL2 CLDN18 COX7A2 COX7B CREG1 DNAJC10 DNASE1L1 EIF2S3 EIF3I FBXL16 FKBP3 GLB1L2 GOLM2 GPI GPN3 GUF1 HCN2 IGF2 IQCH LYPLA1 MALL MLXIPL MYO7B PABIR2 PGAM1 PHYH PITPNM1 RASGRF1 RPL19 SELENOF SELENOW SH3BGRL SLC34A1 SNX32 SPG21 TAFA3 TEX52 THSD1 TIMP2 TMOD4 TXN UQCRHL

Column: mmc1.pdf-0-DOXO
Genes (18): AKR1B1 CALM3 CCNI CXADR DNAH3 EID1 FOXR2 G6PD GASK1B HSPE1 MGAM PNPT1 PPP1CB S100A6 SCARB2 SH3GLB2 ST13 TPD52

Column: mmc1.pdf-1-Unnamed_0
Genes (43): ADGRF3 AIDA AOC2 AOC3 ATP12A BEST1 C19orf67 C1orf116 CAPN12 CATSPERQ CDH23 CFAP43 CYP27B1 DNAH10 DUOX1 ELAPOR1 ELMO3 FAM90A1 FOXF2 GOLGA8A GPC3 GRIN2C HAPLN3 IFITM1 KIF9 LGMN LRRC23 LYVE1 MAP4K1 MTMR11 NMB OR2B6 OVOL1 PGRMC1 PILRA PMEL PSMC3IP RBM3 RGS5 SLC39A8 SPATA21 TSPAN13 WDR49

Column: mmc1.pdf-1-Unnamed_1
Genes (41): ANPEP ARHGAP30 ATP6V1E1 BUD23 C1orf162 CD164 CFB CHI3L1 COL9A2 DDN DRC5 ENO2 EVPLL FAM229A FERMT3 FGFBP3 FHDC1 GAL3ST4 GIPC3 HLA-A KITLG KLRD1 LHX4 MDK MYCL MYH3 MYO15A NLRP10 NXT2 PDGFD RPLP0 RPLP1 RPS17 RPS28 RSRP1 SCOC SEC14L6 SLC4A11 ST14 TMX1 TOR1B

Column: mmc1.pdf-1-Unnamed_2
Genes (41): AQP3 ATP6V0B ATP6V0C B3GNT6 BIN1 BNIP5 CHRD CNIH3 CPNE9 CRELD1 CTSH CYP26C1 DMKN DNAH2 EIF4G2 GPR179 GPR19 GRAP LRTOMT NEFH NMRK2 NPHS1 OSTM1 PDIA6 PDLIM3 PNP PPDPF QPCT RHD RPL32 RPS11 SRD5A1 SRP14 TBX1 TFPI2 TMA7 TMEM167A TPT1 TRAPPC6A UBA52 ZNF124

Column: mmc1.pdf-1-Unnamed_3
Genes (40): ADM5 APOC1 BBLN BST2 C11orf91 CA2 CFAP157 CLDN1 COX7A2L CTSZ CYCS DNAJB11 FAM131B FAM89A GABRR2 GFI1 HNRNPAB HSPB6 HYOU1 IFI27 LIME1 LMAN2 LYG1 MATN3 MSH4 NANOS1 NPPA PARM1 PGC RET RPS12 RPS20 RPSA SLC17A7 SLC39A6 STAB1 TAF10 TENT5C TMC8 VWA3A

Column: mmc1.pdf-1-Unnamed_4
Genes (43): ABCG8 ACAP1 AMH ARL6IP1 ATP6AP2 BECN1 BTN1A1 CCDC200 CCNP CFL1 CILP2 DKKL1 FKBP1A FNDC4 FTH1 GCH1 GRIA1 HK3 HSP90AA1 HSP90B1 IDS IRAK1 MAP3K7CL MUC4 NDUFA2 NR4A2 PABPC1L PAX5 PLEKHB1 PTPRH RARG RPL12 SEPTIN4 SLC75A1 SNAP25 SSR4 STAG3 STRIT1 TIMP1 TXNDC16 U2AF1L4 WNT2B ZSCAN10

Column: mmc1.pdf-1-Unnamed_5
Genes (42): ABHD14B AGAP2 AP3B2 APLP2 APOE ARC ATG12 C3 CANX CDNF CELF6 CETN2 CRYGN CYP26B1 DLX1 DSCAML1 EGR2 EVPL FAIM2 FBXO2 G6PC1 GOLGA8B GRM4 HLA-E ITGB7 LAMP3 LOX MEFV MYO1A NEU1 NPC2 NRIP3 PADI2 PLEKHG4 PNLDC1 PRDM8 RPL41 SLC25A34 SLC5A5 SOX9 TNXB TRIM72

Column: mmc1.pdf-1-ACLA_DOXO
Genes (37): AHSG ANKRD35 ATP6V1G1 AVIL BTK CACNA2D4 CHCHD7 CHRM4 COTL1 CRISPLD1 EPS8L1 FAM177B GAP43 GRN IDI2 IGFLR1 LTB4R MATN1 MTFR2 OLIG2 PABPN1 PCK2 PLA2G4F PLTP PPP2R1A RPL31 RPS2 RPS25 SAT1 SCML1 SLC17A8 SLC17A9 SLC43A2 SNX31 SRP9 SYT5 THBS4

Column: mmc1.pdf-1-Unnamed_6
Genes (43): ATP2A1 CATSPERG CCN2 CDC37 CRTAC1 CXCR4 DDAH1 DNAAF3 EHBP1L1 F2 FAM3C GAL GNAS GPX1 INHBB INSM2 ITGB8 KIAA1191 LAT2 MGAT4B MICB MMP24OS NAPB NOXO1 NXF1 POLR2A RGS16 RHBDL1 RPL38 RPS19 SACK1A SAP18 SEMA6B SERF2 SHC1 SLC37A2 STPG4 TBC1D2 TLX2 TMEM253 TSPYL2 UBL5 ZMYND15

Column: mmc1.pdf-1-Unnamed_7
Genes (42): AMPD1 ATP6V1D B2M BST1 C8G CALB2 CDHR2 CIB2 CLDN6 CTSL DHH DLL1 EFCAB13 ELMOD1 FGFR4 FUCA1 GAPDH H1-1 HSPA1B ICAM1 IRF4 ITGAM LRTM3 MAP1LC3B NWD1 PCDH10 PHLDA2 PIGT PLB1 PM20D1 PSAPL1 RBP5 RPL9 RPS24 SERINC4 SLC16A6 STXBP2 TEX14 THBS1 VAMP1 YBX1 ZCCHC12

Column: mmc1.pdf-1-Unnamed_10
Genes (40): ADAM8 ADCY10 AGBL5 ATP6V1C2 AZU1 BSG CD79A CDIPT CLSTN2 COL20A1 DERL3 DYNLT3 EPHX1 GALC GNL1 GPR83 GPSM3 GUK1 ITGA2B LTA M6PR MAFA OSCAR P4HB PAPLN PDIA4 PGPEP1L PLPP5 ROBO3 RPL37A RUNX3 RWDD2B SCNN1D SDE2 SERPINB8 SLFNL1 STAR TMEM47 TMSB10 YPEL4

Column: mmc1.pdf-2-Unnamed_0
Genes (33): AK5 AK8 ANKDD1B ARL4D BDNF C19orf38 DUSP1 FCN3 FLCN GATA3 GGN GLT8D2 GLYCTK GREM1 H2BC5 INAVA MAGEB10 MCIDAS NOP56 PAQR9 PIH1D2 PTP4A1 QPCTL RND3 RSRC2 SCIN SFRP2 SLC20A1 SPAG6 WFDC3 ZAR1L ZNF547 ZNF551

Column: mmc1.pdf-2-Unnamed_1
Genes (36): A4GNT ACTL6A ARGLU1 C12orf60 C20orf204 CARMIL2 CHST2 CNR2 DIO3 DNAJC25 ESX1 GBX2 GJD3 H3-4 HSH2D IL33R INSYN2A JPT1 MID1IP1 NPB NUP210L NUTM2D PCDH17 PLD6 SALL3 SOWAHB SOX18 STIL TAX1BP3 TCAF2 TCF24 TMEM243 TMEM269 TRARG1 TUBB3 ZNF273

Column: mmc1.pdf-2-Unnamed_4
Genes (33): CDK2AP2 CH25H CHGB CIMIP2A CSKMT DACT1 DYNLT2 EFNA2 EIF5 ELOVL3 FOXF1 FSCN1 GLRX H4C12 HSP90AB1 KLHL40 LFNG LHX6 MED29 MUC13 OR2K2 OTX1 PGR PTGS1 RNF122 SERTAD1 SPDYA STK17B TBC1D26 THEMIS2 UQCC5 ZC3H12D ZIC5

Column: mmc1.pdf-2-Unnamed_5
Genes (34): ABCC2 ACYP1 ANKRD7 AVPR1B CCDC126 COMP CTH DISP3 DTHD1 DUSP28 FAM43A GADD45B H2BK1 IL23A INSM1 ISM1 KBTBD8 LRRC4C MEX3A MIA PBLD PPEF2 PROC RIN1 RPL3L RPS27 RTBDN RUNX1 TMEM158 TRPM6 WNT3 YOD1 ZBTB18 ZNF695

Column: mmc1.pdf-2-ACLA
Genes (32): ADAMTS1 ADAMTS4 AFG2B APLN ARHGEF39 ASF1B AURKC C4orf46 CASS4 CEBPA EPHA4 FAM184B FOXL1 GINS4 IL18BP IRF3 KCNG3 LCT MADCAM1 MYLIP PLEKHN1 POU3F3 PTGS2 RPS18 SGO2 SIRT7 SP4 SS18L2 TBC1D10C TBX18 TGIF1 VPREB3

Column: mmc1.pdf-2-Unnamed_6
Genes (27): ADAMTS5 CALM2 CDKN2C CFAP96 CILP CSF3 DCST2 ELL3 FGF19 IQCF1 MIER3 NKX1-2 P2RY2 PDE4C RBP7 SACK1D SOWAHA SPINT1 SUV39H2 TMEM121B TMSB15B TNFAIP3 TSGA10 UAP1 VASH2 ZMAT2 ZNF878

Column: mmc1.pdf-2-Unnamed_7
Genes (30): ALDH8A1 ARHGAP11B AURKA B3GNT5 CDC42BPG CDR2 CHGA CTSK DDIT3 GPR101 H2AC15 H2AC16 MC5R NLRC4 PKD2L1 PLCD4 PSMB11 RBM48 RND1 RUMY1 SCNN1G SOX2 TBPL1 TG TMEM236 TNFSF9 WDR5B XRCC3 YPEL5 ZMYND10

Column: mmc1.pdf-2-Unnamed_10
Genes (35): AOX1 C4orf36 CCNJ CDC20 CFAP20 CFAP53 CLCNKA CYB561A3 DUSP4 EFHB EPHX3 FAM117A FBXL6 GUCA1B HMOX1 HSD11B2 ITGB4 IZUMO4 KMO LBX1 LYPD3 MAB21L2 MARCHF10 NBL1 NUAK2 OR10A3 PTGER3 SCRT1 SH2D5 SLC26A4 SMIM45 TDRD6 TRIM17 UCN3 VDR

Column: mmc1.pdf-3-REM2
Genes (42): ADAM20 ADPRM ARHGEF33 C2CD4A C5orf15 C9 CDO1 CEMIP CXCL14 DCXR ERN1 FBXW9 FNDC7 FOXJ1 GANC GARIN5B GPR152 HERC5 HMGN5 HPCAL4 HS3ST2 HSPH1 IL12A KCNJ2 KCNJ9 KIF21B LINS1 MSX1 NDNF PCDH9 PLK2 PNN POLG2 PRPH RELT RFPL1 RHOB RPS27A SPHK1 TFAP2E TRMT112 ZNF560

Column: mmc1.pdf-3-PLIN5
Genes (37): ADM ALOX15 ALOXE3 AMIGO2 ART5 BAAT C11orf96 C21orf91 CALCB CCM2L CRISPLD2 CSRNP2 CTSV CTSW CXCL3 GDNF H2BC12 HEXIM2 HOXD8 HSPA2 ID2 IL4I1 IQCN MAF MCOLN3 NDRG1 NME2 OTULINL SIX1 SLC6A13 SPMAP1 SPMAP2L SYCE1L THAP2 WNK4 ZIC3 ZNF773

Column: mmc1.pdf-3-UPK1A
Genes (32): C3orf80 CA8 CDH24 CLP1 CSRP2 DNAAF6 DNAH12 ERRFI1 FBXL13 FLVCR1 FOXD4L1 FRAT1 GNG3 GPR21 GUCY2C JUNB LBX2 LRRC15 NHLH2 NR4A3 NRGN ORC6 PRKCG PTTG1 RGMA SBSN SLC5A10 SOCS3 TBXAS1 UBXN8 YJEFN3 ZBTB6

Column: mmc1.pdf-3-LOC646626
Genes (31): ANKRD42 CCDC163 CHRNA10 CNTNAP2 CTRL DDIT4 DLX2 EN2 F3 FOXE1 GAST H4C6 HIC1 HLA-F HSPA13 LTB4R2 NPBWR1 OVGP1 PCDH8 PLEKHH2 POLR2K PRAG1 PRSS41 PTMA SEPTIN1 SNIP1 SP6 TNFRSF10D TPBG TRIL VN1R2

Column: mmc1.pdf-3-DHX58
Genes (29): ATOH1 B4GALNT4 C4BPB CDCA2 CHAC1 CIART CRNKL1 CYP1A1 DCAF4L1 DSC3 FUT6 H2AC8 HAVCR2 HSF4 ISG20 MED30 NAA38 NGDN NIP7 NKX3-2 NR0B1 OSM PIM2 RNASE10 TMEM95 TNNC2 TWNK VGLL3 ZFP36

Column: mmc1.pdf-3-LOC101927402
Genes (33): ATRIP CCDC170 CCK CDC25C CHI3L2 CPLX4 CRX DDIAS DNAAF1 ESCO2 FGF8 GZF1 H4C13 HHIPL2 INA KLF1 MDP1 NPC1L1 OSR2 PKD1L3 RNF224 SEPHS2 SERP1 SGK2 SLC28A1 SNAPC2 SSTR2 TAS1R3 TTC22 UCP1 VSIG2 WNT9A WNT9B

Column: mmc1.pdf-3-CCNE2
Genes (38): ACBD7 B4GALNT1 BNC1 C11orf16 CCNB1IP1 CES3 CFAP184 CFAP57 CYP1B1 CYP26A1 DEPDC7 ESRP2 H2AJ IQUB KCNA3 KLHL15 LRAT MXD3 NRARP PDCD4 PDCL PDE5A PRPS2 RAET1L RAMAC RECQL RPL4 RPS3A SCYL3 SDC4 SH3BGRL2 SLC16A9 SLFN11 TAF13 TMEM208 TMEM217 TRIM69 WDR74

Column: mmc1.pdf-3-HAUS8
Genes (28): ACER2 ADAMTS8 BPGM CLCF1 COL12A1 EOMES ESR2 GAD1 GJB2 GNG4 H3C4 HSPA1A ICAM5 KCTD5 MIP NEMP1 PER2 POLR1G SHC4 SMIM32 SP5 THAP10 TLR2 TMEM225B TSPAN10 VAX1 ZNF442 ZNF646

Column: mmc1.pdf-3-ERAS
Genes (27): APOM BCL2L15 CCNA1 CCNL1 CEMP1 CNPY4 COCH FGFR3 GAS1 H2AC7 HIGD1B HMGCL HSPA5 IRGM KCTD8 L3MBTL3 MAK MOCS3 OASL SDCBP SEZ6L2 TMEM100 TMEM14A TNFSF14 USP17L7 WDR46 WDR73

Column: mmc1.pdf-3-CITED1
Genes (37): ADAD2 BHLHE22 BTBD19 C21orf58 C6orf141 CD7 CDK5R1 CORO1A CRYBG1 EAF1 EREG ETV7 FGF4 GATA2 H3C10 IRF7 KLHL11 L3MBTL1 LY6G5B MASTL MFSD2B MZT1 NCAN NEDD8-MDP1 NEFM NUDT10 RAD51AP1 RGCC RNPC3 S100A1 SLC9A1 SLFN12L SPATA1 TESK2 TNFRSF4 UBB ZDHHC19

Column: mmc1.pdf-4-LCA5
Genes (37): C18orf54 C5orf34 CCDC157 CCDC82 DIRAS3 DKK2 DUSP2 FEN1 FIMP1 FRMD6 FZD5 GLUL GRIN3A GRM2 H2BC13 HTR1B MOB4 NFKBID NR2F2 OR5AU1 PHETA1 PIP5KL1 RCC1 RNASEL SHISA2 SLC22A31 SLC5A3 SLFN12 SP9 TLE4 TMC4 TMEM255B TPH2 TUBB4B WDR90 YRDC ZNF550

Column: mmc1.pdf-4-RAB44
Genes (30): ACSM1 AGBL3 BROX C17orf67 DNAI2 DNAI4 ELF3 FOXC2 FZD7 GPRC5A GSKIP H2AC17 H3-3B HMX3 JPH4 MOBP MTBP PCDHGA2 PIGW PLA2G12B PSPN RTL5 SEMA4A SERPINF2 SOST SPEF1 TRAPPC14 ZNF280C ZNF394 ZNF488

Column: mmc1.pdf-4-SGK1
Genes (30): ARL4A CEBPB CERS3 CWC25 CXCL2 DBF4B E2F7 GEM GLI1 GPR137B H2AC12 IER3 KCNJ10 MASP2 MZB1 NABP1 PERCC1 PROCA1 RASSF10 RIPPLY1 RNF112 SATL1 SLC25A30 SLITRK3 SPEM1 TBX21 TRPV2 ZNF416 ZNF763 ZNF92

Column: mmc1.pdf-4-SLU7
Genes (37): ALDOA ARHGEF26 CCNYL1 CCT6B CFAP54 CR2 EFCAB12 FOXI3 GAL3ST1 GNAL GPR150 H1-10 HCN3 IL18R1 LRIT3 MEIG1 NKX3-1 NNAT OAT PCDH18 PDK4 PDZD7 PIWIL2 PMAIP1 PRAM1 RASGEF1B RGMB SAXO4 SETD6 SLC30A1 SPATA6L TLCD3B TMEM52 TRIML2 TXNL4B VASN ZIK1

Column: mmc1.pdf-4-CGAS
Genes (30): AIFM3 CABYR CCN3 CDKL3 CGGBP1 DALRD3 DHX34 GCNT4 GMCL2 IFI6 LONRF3 LRP2BP METTL14 MPIG6B NEURL3 PDZK1 PHYHD1 PLIN1 PNPLA1 POU3F2 PTHLH PURG RNASEH1 RPL37 RPS29 RRH SEPTIN12 ZNF155 ZNF433 ZNF79

Column: mmc1.pdf-4-FOXO4
Genes (37): AMY2B ATF3 AVPR1A C2orf42 CCDC178 CDH16 CEL CKS2 CLU DRC1 FAM53C FUT5 H2BC11 H2BC14 HAPLN1 HES1 HOXD1 IFRD1 KLHL33 MARCKS MTF1 MUC5B NEUROG2 NPTX1 NUSAP1 ODAPH PAX9 PET100 PLIN4 QNG1 S100A14 SCX SIX4 SOWAHC TMEM86A TRIM7 ZNF850

Column: mmc1.pdf-5-Unnamed_0
Genes (43): AGPAT1 ALLC ANXA5 ARL2 ATP6AP1 BEST2 BPIFB4 CALR CFAP61 CRYAB CYP1A2 DNAH17 DYNLRB1 ECHS1 EMC10 GET1 GFUS GLUD1 GPC2 HPRT1 IFITM2 IL6ST JAK3 KDM1B MAMDC4 MAPK3 MAPRE3 ME1 MYT1L NDFIP2 NECAB2 PARP6 PIDD1 PPT1 PSD RPN1 RPS8 SH3KBP1 SPAG17 STAC2 TP53I11 UBE2N UXS1

Column: mmc1.pdf-5-Unnamed_1
Genes (45): CDC50A CFH CNTN2 COLGALT1 CPXM2 ELOC FKBP11 FKBP8 GDI1 GGT5 GXYLT2 HPN HSPD1 IFITM3 LEPROT MDH2 MEST METRN MIF MUC16 NCSTN NDUFB3 NME4 NPRL3 NTAN1 NUCB1 P2RX1 PAX8 PGGHG RFLNB RPL39 RWDD4 SLC6A12 STMP1 TCIRG1 TIMM17B TMED5 TMEM134 TMEM14C TMEM63B TMEM97 TNFRSF21 UCHL1 VTA1 WSB2

Column: mmc1.pdf-5-Unnamed_2
Genes (46): ARPP19 ATP5F1B BCAT1 BEX3 BOLA3 CCDC159 CD46 CDC42 CLPTM1 COL13A1 COX17 CYB5R1 CYSTM1 DAZAP2 DDR1 EIF1AX EIF3H GET3 GINM1 INCA1 JMJD8 KCNC1 LACTB2 LAMTOR1 LMAN1 MACROD1 MORN2 MUCL3 NEDD8 NOMO2 OSTC PACS1 PHB1 PLPPR2 POGLUT1 RASAL1 RPL29 SEC23A SHKBP1 SKOR1 SLC4A1 SNRNP27 TEX9 TMED2 TMEM69 TPM2

Column: mmc1.pdf-5-Unnamed_3
Genes (44): AK3 AP1S2 APLP1 ARL1 ARL8B BRK1 BSND BTBD1 CD81 CHMP5 CMPK1 COX4I1 CPLX1 FKBP10 FLT3 GIPR HAPLN2 HMGA1 HOXA10 IRF5 LCP1 LPCAT2 MDFIC OTOG PCDH20 PKP1 PLCB1 PLS1 PRDX5 PRTFDC1 PTS REEP2 RPL30 RPN2 SEMA3E SERPIND1 SPCS3 TFAP2A TMEM147 UCP2 USB1 VBP1 WDR38 ZAN

Column: mmc1.pdf-5-Unnamed_4
Genes (44): ALDH3A1 APOA1 ARHGAP4 B4GALNT2 BABAM1 BCAP31 C1orf54 CALU CCNL2 CD93 CDH15 CDK2AP1 CLIC4 COPS9 COX6B1 CPZ DPP3 EIF5A FLOT2 HACD4 HIBCH HSPA6 LAMP2 LEPR MAN2B2 MED24 MMD MT1H NDUFB6 NEK7 NUPR1 OXCT1 PRDX2 RNASE4 RNF11 RPA3 RRAS SERPINI1 SMDT1 SUB1 TAF6 TAF9B UPK1B VTN

Column: mmc1.pdf-5-Unnamed_5
Genes (48): ABLIM3 ACYP2 C8B CA11 CCDC68 CD9 COX6C CREBL2 DLGAP2 DPY19L1 ENO3 FBXO9 FRMD1 FUOM GAA GABARAPL2 GGH GPR137 HDGFL3 IFITM10 IGFBP2 ITFG1 LAPTM4A LBHD1 MTFR1 MTMR2 NDUFV1 NRN1 P3H2 PAIP2 PAPPA2 PARK7 PDIA3 PDLIM7 RABAC1 REEP5 RNF5 RNLS SCUBE1 SDF4 SGCA SH3BGRL3 SNRPD2 SUCLA2 TGOLN2 TMED7 TMEM59 TRAPPC1

Column: mmc1.pdf-5-DOXO
Genes (47): ANKLE1 AP2M1 APOA4 BANF1 C20orf203 CDK16 CDSN CFAP65 COPS8 COXFA4 DAD1 DEK HADHB HINT3 HLA-DPA1 IGFBP3 ITGB3BP KLHDC7B LSM4 MAS1 MELTF MICU2 MYL12B NDUFA5 NRIP2 PEA15 PON2 PPP1R1B PRMT1 PSME1 RGS9 RNF141 RPS15 SHC2 SLC36A4 SNRPE SPOCK2 STK26 TFPI TMED4 TMX3 TNNT3 TUBA1B TXNDC12 UROC1 USF2 VWA5B1

Column: mmc1.pdf-5-Unnamed_6
Genes (47): ADGRL4 ADIPOR1 ANTXR2 ARF5 CA9 CACNA1S CCDC124 CCL21 COX8A CRYGS CSDE1 CST3 FAH FER1L5 GFM2 GGCT GNS HLA-C HS6ST2 HSD17B12 ITGB1 KLHL1 METTL9 MIEN1 MME MROH2A MZT2B NRXN2 OTOF PDHA1 PPIA PRKACA PRSS50 QTRT1 RAB13 RHOA RPLP2 S100A11 SIGMAR1 SNX3 SPCS1 STMN3 STS STX1B TMEM230 TMEM50A TMEM54

Column: mmc1.pdf-5-Unnamed_7
Genes (46): ADGRF5 AP1G2 APOB APP BCAT2 CALR3 CAPN14 CAPZA1 CD151 CENPX CHP1 CLPTM1L COX6A1 CYB5R3 ERH ETFRF1 FADS1 FAM177A1 FBXW5 GSDME HIGD1A LAPTM5 MBP MYL6B NDUFA10 NDUFA7 NKX6-2 PERP PIGK RCN2 RINL RNF128 RNPEP RPS6KA2 SARAF SEC61G SLC41A3 TMED10 TMEM41B TUFM VEGFB WDFY4 WDR17 WDR77 WNT4 YWHAE

Column: mmc1.pdf-5-Unnamed_10
Genes (46): ACADM ACOT7 ARL6IP5 ASB5 ATP5MF CASQ1 CDK5RAP3 CISD1 CNGB1 DDOST EML2 ENO1 GALNT7 GPD1 GUSB HHIP IARS2 ITIH3 LOC730098 MFGE8 MGST1 MMP2 MORC4 NDUFB5 NOS1 NUTF2 OSTF1 PCSK4 PIK3R6 PIN1 PRDX3 PRDX6 PSAP PTCH2 RGS11 SELENOT SEPTIN7 SOD2 SPPL2A SRM TIMM17A TLE5 TM2D1 TMED9 TPGS2 TXNDC17

Column: mmc1.pdf-6-Unnamed_0
Genes (39): ARK2C AURKB BLM BRCA1 BUB1B CCNA2 CDT1 CENPE CENPF CEP55 CHRM1 CIT CRACR2A DTL ERCC6L FBXL22 FRMPD4 H3C2 H3C8 IRX3 KCNK3 KIF18B KIF20A KIF4A KNL1 LRFN1 MELK MKI67 NCAPH NDC80 NUF2 POU2F2 RGS8 SGO1 SKA1 SPC24 SPC25 TMEM71 TPX2

Column: mmc1.pdf-6-Unnamed_2
Genes (47): ARHGAP11A ASPM BUB1 CCNB2 CDC20 CDC6 CDCA2 CDCA5 CDCA8 CDKN3 DLGAP5 E2F2 EME1 ESPL1 EXO1 FAM111B GTSE1 H1-5 H2AC11 H2AC16 H2BC10 H2BC17 H3C12 H3C7 H4C4 H4C9 HJURP IQGAP3 KIF11 KIF14 KIF18A KIF23 KIF2C NCAPG NEK2 PLK1 PLK4 POC1A PSRC1 SAPCD2 SKA3 SPAG5 SUV39H1 TCF19 TICRR TTK UBE2C

Column: mmc1.pdf-6-AMR_DOXO
Genes (23): CCNB1 CDCA3 CENPA CHAF1A CKAP2L FBXO5 GPER1 H2AC12 H2AC13 H2AC4 H2BC11 H2BC13 H2BC9 HASPIN KIF20B KIF22 KIFC1 PKMYT1 RACGAP1 TOP2A TRAIP UHRF1 XRCC2

Column: mmc1.pdf-6-Unnamed_3
Genes (44): ANLN ASF1B BIRC5 BRCA2 BRIP1 CCNE2 CDK18 CENPI CHAF1B CKS1B CLSPN DEPDC1 FANCG FEN1 FGF12 FOXM1 GINS1 HELLS HMMR HSPB2 KCNMA1 KIF15 LEFTY2 MCM10 MCM2 MCM7 MND1 MYBL2 MYH15 MYH7 NCAPG2 NUSAP1 OIP5 PARPBP POLQ RAD51AP1 RMI2 RRM2 SACK1D SERPINB2 STIL TNNT3 WDR76 ZNF367

Column: mmc1.pdf-6-AMR
Genes (43): AGT ALK ANGPTL2 C11orf21 CDC25C CDC45 CDK1 CENPH CENPK CENPM CENPU CENPW CHEK1 DDIAS DSCC1 DSN1 ERBB3 ESCO2 FANCA FANCD2 FANCI GAS2L3 GINS2 GINS4 KLHL13 MAD2L1 MCM5 MCM6 NEIL3 ORC1 PCLAF PIMREG POLE2 PRC1 PRR11 PTTG1 SHCBP1 SUSD2 TGM2 TNNI3 TRIP13 TROAP ZWINT

Column: mmc1.pdf-6-Unnamed_5
Genes (43): ADAMTS1 ALKBH2 ANKRD54 BBS12 BRD10 CCNE1 CEP350 CHD8 CITED4 FAM220A GEMIN2 GRIN2A H2BC26 HOMEZ INTS9 KBTBD3 KDM8 KLF6 LRRC8C METRNL RAD9A RRAD RWDD2A SAP130 SFT2D3 SMG8 SPACA6 SPATA25 TIGD1 TRIM52 TRMT5 TSKU UBB UBC USP42 ZBTB33 ZBTB49 ZBTB8B ZFP1 ZNF460 ZNF565 ZNF700 ZXDA

Column: mmc1.pdf-6-Unnamed_6
Genes (46): AMOTL2 CAPN15 CCDC12 CDK7 CEBPB CYREN DACT1 DCAF16 EIF2AK3 FOSL2 GPKOW GTF3C5 H2AC15 H2BC7 HARBI1 ING2 LIN54 LURAP1L MCPH1 MXD4 NATD1 NEU3 NFE2L2 NFXL1 PRR14L RGS14 RHOB RSBN1 RTL10 SCAMP2 SERTAD4 SMAD4 TAS2R31 TIGD6 TMEM185B TTLL11 TUSC1 WDR20 ZBTB43 ZNF200 ZNF226 ZNF253 ZNF263 ZNF329 ZNF383 ZNF888

Column: mmc1.pdf-6-Unnamed_7
Genes (32): ADAT3 AMMECR1L BAG4 BCOR BLOC1S4 CCDC59 CHD1 CSRNP1 DYRK1B EFNA3 H4C8 HDX HERPUD1 INO80 MAP3K8 MED7 MRPS12 NDE1 NSMCE3 RAB39B SETMAR SNX18 SP1 TEDC1 TSLIG2 TUT1 VHL ZIK1 ZNF225 ZNF696 ZNF850 ZSCAN29

Column: mmc1.pdf-7-Unnamed_0
Genes (44): AFG3L2 ANKRD34A ARFGEF1 ARFIP2 BCAR1 BLOC1S2 CASZ1 CDK8 CPTP FHL2 FRMD5 FZD2 HIVEP2 IRF2BPL ITPKC KAT6B KCNA5 KDM4A KIAA0232 NELFA PDP2 POFUT3 PPM1H PRIM1 PTPN3 RARB RGL1 RIMS4 RIOK1 RNF41 SKIDA1 SMAD3 SMTNL2 TBX20 TIMM9 TSHZ3 VGLL4 WRAP73 ZFP37 ZFPM1 ZMAT4 ZMIZ1 ZNF527 ZNF609

Column: mmc1.pdf-7-Unnamed_1
Genes (48): ABL1 ARHGEF7 ARMCX5 ASXL2 BCL11A BCL9 CCDC120 CCNQ CREB1 DAPK1 EDA EIF1B ERCC4 FOXO3 GAS2L1 HMBS KLHL26 KRABD2 MARS2 MCMBP MTMR3 PHLPP1 PJA1 PKDCC POLD3 POLRMT PPARGC1A PRKD1 RASA1 RCOR2 RPP25L SNPH SPOP ST3GAL1 SYT9 TMEM74 TRAF3IP2 UBTD2 USP12 VPS37B VPS37C XIRP2 ZNF233 ZNF397 ZNF607 ZNF691 ZNF697 ZNF746

Column: mmc1.pdf-7-Unnamed_2
Genes (49): ARHGAP39 ARHGEF3 CACNB2 CASKIN2 CCDC8 CCDC87 CCRL2 CORO1C DIRAS1 EBLN2 EOLA1 EXOSC9 FEM1B HOXB2 INCENP KCNA4 KIZ MED27 NCK1 NHLRC1 NIPBL NUP62 PANK1 POLR3A PRRC2A PTCHD1 PWWP2B RAB40C RAD51D RBM5 RFC1 RLF SCO2 SEC24D SLC61A1 SRXN1 STON1 TANC2 TBC1D25 TRIB2 TRIM32 WDR70 XKR8 ZCCHC24 ZNF133 ZNF146 ZNF169 ZNF331 ZNF593

Column: mmc1.pdf-7-Unnamed_3
Genes (45): ADPRH AHDC1 ARHGAP24 ARHGAP27 ARHGEF10L ATXN7L3B CDH20 CHRM2 CSTF1 CYTH3 DCAF1 DHX32 FAM110B FILIP1 FOXK2 H1-3 HUNK INSYN2B JARID2 JMJD4 JPH2 KDM6A KIF21A LRRC8D MGAT3 MKS1 NKD1 OSBPL6 PDS5B PHACTR1 ROR2 RPUSD3 RREB1 RTL6 SEC14L5 SMURF1 TAF4 TICAM1 TNFAIP8 TXNDC11 YEATS2 ZNF227 ZNF518B ZNF780B ZNRF1

Column: mmc1.pdf-7-Unnamed_4
Genes (45): AKAP9 ASXL3 AUTS2 B3GALT6 B3GNT9 BAHCC1 CCDC85C CDPF1 CEP295 EIF2B4 ENTREP1 ESRRB FAM13C FRMD3 GRID1 KANK1 KCNJ8 KLHL31 KSR1 MIEF1 MTHFR NANP NUDT4 NUP85 ORC5 PIM1 PLPP3 POLA2 PPP1R26 RAB30 SAC3D1 SACK1B SLC25A37 SLC31A2 SNAP47 SPRED2 STARD13 THYN1 TIAM2 TPR TRAM1L1 TRPV3 ZFP64 ZFPM2 ZNF879

Column: mmc1.pdf-7-Unnamed_5
Genes (48): A4GALT ADNP AFAP1 ARRDC1 B3GALT2 BCL3 BRINP1 CCNJL CSRNP3 DUOXA2 FANCE FBXO42 FIGNL2 FITM2 GCNT2 GEMIN6 GSK3B GSPT2 H2BC4 H4C5 HDDC3 HMGXB3 HR HS3ST3B1 LDLRAD4 LRRC75A MAP7D1 MBD5 MC4R MRPL34 NKRF NSUN5 PABPC5 PCDHA9 PPP1R3C PROB1 RAPGEF2 RD3L RNF43 RP9 RPP38 SUFU SYNC TCF7L1 TENM4 ZNF260 ZNF445 ZNF587
